Paper: PMC13549314
Gene lists read by software from the paper's tables and supplementary files (Rummagene). Names were converted to human gene symbols, whatever the organism studied; row order is not kept.

Column: v1.xml-Table_1-Regulator
Genes (12): ATF4, BMAL1, CBLIF, CLOCK, HTRA1, IL4, KDM1A, LARP7, ROS1, TFEB, YTHDC1, ZBTB17
